Source: Rummagene, which extracts columns of genes from supplementary tables. Genes are given as human symbols even where the study used another organism, and not in the table's order.

Genes (203): ABI3 ACTG1 ADAM28 ADK AHNAK AK8 ANXA2 ANXA4 ANXA5 APP ARHGAP24 ARHGDIB ARHGEF3 BAIAP3 BCL7A BHLHE41 BIN2 BIRC3 BLNK CAPN2 CAPZB CCNL1 CCR6 CCSER1 CD19 CD44 CD52 CD69 CD83 CD96 CDC42SE1 CDCA7L CIAO2A CLNK COCH COL18A1 CPNE5 CR1 CR2 CRIP1 CRIP2 CSGALNACT1 CXCR4 CYRIA DAAM1 DBI DDIT4 DEF8 DUSP1 DUSP6 EEF2 EIF2AK3 ELMO1 EMP3 EPHA4 ERCC1 ETS1 EZR FADS3 FCHSD2 FCRLA FGR FMNL3 FOS FOSB FTL GABARAPL2 GCSAM GLUL GMFG GRINA GTF3A GUCD1 H1-3 H3-3A HINT1 HLA-DQB1 HOMER3 IDS IER2 IFITM1 IKZF1 IL13RA1 IL18BP IL4R ISCU ISG20 ITGB1 JCHAIN JPT1 JUN JUNB JUND KLF2 KLF6 LDHA LDLRAD4 LYL1 LYPLAL1 LYST MAPRE2 MGAT5 MRPS6 MS4A1 MTSS1 NR4A2 OAZ1 OSBPL10 PARM1 PDE4D PHTF2 PIK3CG PIK3R5 PITPNC1 PKIG PLP2 PLPP5 PLSCR3 PPDPF PPIA PPP1R14A PPP1R15A PPP1R16B PRAG1 PRKCB PSMB3 PSMB9 PTK2 PTMA PTP4A2 PTPN6 PTPN7 PWP1 R3HDM4 RASAL3 RASGRP1 RASGRP2 REL RHOB RHOH RIPOR2 RPL18A RPS19 RPS7 S100A10 S100A11 S100A4 S100A6 S1PR1 S1PR4 SAMHD1 SASH3 SEMA4B SEMA7A SEPTIN9 SET SH3BGRL3 SHMT2 SKIL SLC25A6 SLC2A3 SMIM14 SNX2 SNX3 SOX5 SPIB SRPK2 SRSF7 STK17A STK17B STK38 SUB1 SUMO1 SYPL1 SYS1 TAGLN2 TCF3 TCP11L2 TKT TLE1 TLE5 TLR10 TMC8 TMEM109 TMEM163 TMSB10 TMSB4X TNF TRADD TXNIP UBE2D2 UBE2I UBE2J1 UCP2 USP28 VPREB3 WSB1 YBX1 YPEL3 YWHAB YWHAZ ZFP36L1 ZNF791
Column: EJI-54-2350872-s006.xlsx-Treg_CD4-gene

Paper: PMC13479937
